Paper: PMC10942494 (part 3 of 3)
Gene lists read by software from the paper's tables and supplementary files (Rummagene). Names were converted to human gene symbols, whatever the organism studied; row order is not kept.

Column: media-2.xlsx-ST3_pos_eqtl-based_mapped_genes-Unnamed_21; media-2.xlsx-ST3_pos_eqtl-based_mapped_genes-Unnamed_22
Genes (33): ADCY5, ATP6V0A2, ATP6V1A, ATP6V1B2, ATP6V1G2, BAD, CACNA1C, CACNA1D, CBLC, EIF4E1B, FGF23, FGF6, FLT3LG, GCG, GNAI2, GNG13, IKBKB, INSR, ITPR3, KRAS, MAP2K1, NCK1, PLCB1, PPP1CA, PRKAB1, PRKAR1A, PRKAR2A, PRKCD, SLC30A8, SOCS3, SRF, TLR9, TNF

Column: media-2.xlsx-ST3_pos_eqtl-based_mapped_genes-Unnamed_23; media-2.xlsx-ST3_pos_eqtl-based_mapped_genes-Unnamed_24
Genes (101): ABCF1, ABHD16A, AGPAT1, AIF1, APOM, ATAT1, ATF6B, ATP6V1G2, B3GALT4, BAG6, BRD2, C2, C6orf15, C6orf47, CCHCR1, CDSN, CFB, CLIC1, COL11A2, CSNK2B, CUTA, CYP21A2, DAXX, DDAH2, DDX39B, DXO, EGFL8, EHMT2, FKBPL, GPANK1, GPSM3, GTF2H4, HLA-C, HLA-DMB, HLA-DOA, HLA-DOB, HLA-DPA1, HLA-DPB1, HLA-DQA2, HLA-DQB1, HLA-DQB2, HLA-E, HSPA1A, HSPA1B, IER3, KIFC1, LSM2, LST1, LTA, LTB, LY6G5B, LY6G5C, LY6G6C, LY6G6D, LY6G6F, MCCD1, MICB, MPIG6B, MRPS18B, MSH5, MUC22, MUCL3, NCR3, NELFE, NEU1, NFKBIL1, NOTCH4, NRM, PBX2, PFDN6, PHF1, POU5F1, PPP1R18, PPT2, PRRC2A, PRRT1, PSMB9, PSORS1C1, PSORS1C2, RING1, RNF5, RPS18, SAPCD1, SFTA2, SKIC2, SLC44A4, TAP1, TAP2, TAPBP, TCF19, TNF, TNXB, TSBP1, TUBB, VARS1, VARS2, VPS52, WDR46, ZBTB12, ZBTB22, ZBTB9

Column: media-2.xlsx-ST3_pos_eqtl-based_mapped_genes-Unnamed_27; media-2.xlsx-ST3_pos_eqtl-based_mapped_genes-Unnamed_29
Genes (111): AGER, ALDOA, ASPHD1, BAZ1B, BCKDK, BCL11A, BCL7C, BOLA2, BOLA2B, BTNL2, C16orf54, C4A, C4B, CD2BP2, CDIPT, CFAP119, CORO1A, CTF1, DCTPP1, DDR1, DOC2A, FBRS, FBXL19, FIMP1, FLOT1, FUS, GDPD3, HIRIP3, HLA-B, HLA-DQA1, HLA-DRA, HLA-DRB1, HLA-DRB5, HSD3B7, HSPA1L, INO80E, ITGAL, ITGAM, ITGAX, KAT8, KCTD13, KIF22, MAPK3, MARCHF2, MAZ, MICA, MUC21, MVP, MYL11, NFATC2IP, NPIPB11, NPIPB12, NPIPB13, NPIPB8, ORAI3, PAGR1, PHKG2, PPP4C, PRR14, PRRT2, PRSS36, PRSS53, PRSS8, PSG1, PSMB8, PYCARD, PYDC1, QPRT, RGL2, RNF40, RXRB, SEPHS2, SEPTIN1, SETD1A, SEZ6L2, SGF29, SLC5A2, SLX1A, SLX1B, SPN, SRCAP, STX1A, STX1B, STX4, SULT1A3, SULT1A4, SYNGAP1, TAOK2, TBC1D10B, TBX6, TGFB1I1, TLCD3B, TMEM219, TRIM72, VKORC1, VPS37D, VWA7, WHR1, YPEL3, ZG16, ZNF48, ZNF629, ZNF646, ZNF668, ZNF688, ZNF689, ZNF747, ZNF764, ZNF768, ZNF771, ZNF785

Column: media-2.xlsx-ST3_pos_eqtl-based_mapped_genes-Unnamed_30; media-2.xlsx-ST3_pos_eqtl-based_mapped_genes-Unnamed_31
Genes (30): ALDOA, BAZ1B, BCL7C, CD2BP2, CORO1A, CTF1, FLOT1, FUS, HLA-B, HLA-DQA1, HLA-DRA, HLA-DRB1, HLA-DRB5, HSPA1L, MAPK3, MVP, PHKG2, PPP4C, PRSS53, RGL2, RXRB, STX1A, STX4, TAOK2, TGFB1I1, TRIM72, VPS37D, ZNF629, ZNF646, ZNF764

Column: media-2.xlsx-ST3_pos_eqtl-based_mapped_genes-Unnamed_34; media-2.xlsx-ST3_pos_eqtl-based_mapped_genes-Unnamed_35
Genes (20): AGER, BTNL2, C4A, C4B, DDR1, FLOT1, HLA-B, HLA-DQA1, HLA-DRA, HLA-DRB1, HLA-DRB5, HSPA1L, MICA, MUC21, PSMB8, RGL2, RXRB, SYNGAP1, VWA7, WHR1

Column: media-2.xlsx-ST10_DrugBank_gene_annotations-Unnamed_2; media-2.xlsx-ST10_DrugBank_gene_annotations-Unnamed_3
Genes (258): ACOT13, ACSBG1, ACTA1, ACTR2, ACY1, ADCY5, AGTR1, AK2, ALAS1, ALDH1A2, ALDH5A1, ALDOA, ALPL, AMN, AMT, ANKK1, AOC1, APAF1, APOE, ARL2, ARPC4, ASIC3, ASPA, ATF2, ATP6V1A, ATP6V1B2, AXIN1, BAD, BCAT1, BCKDK, BHMT, BHMT2, BIRC5, C4A, C4B, CA12, CACNA1C, CACNA1D, CACNA2D1, CACNG1, CAD, CAMK1, CAMKK1, CAMP, CANT1, CAPN1, CARS1, CCS, CDC42BPG, CDIPT, CDK5, CENPE, CFB, CFL1, CHRNA1, CHRNA3, CIB2, CIT, CKM, CLIC1, COX4I1, CP, CPB1, CSNK2B, CTNS, CTSD, CTSF, CXCR4, CYP21A2, DAPK2, DARS1, DBH, DDAH2, DDR1, DDX39B, DIO3, DPP4, DRD1, DRD2, DRD3, DSP, ECE1, EGLN3, ELN, EPHB2, EPX, FADS1, FADS2, FAP, FBN3, FCER2, FEN1, FTO, GCA, GHSR, GNAT1, GNMT, GPX1, GUCA1A, GYG1, HASPIN, HBA1, HBA2, HGF, HLA-DQA2, HRH2, HSD17B2, HSP90AA1, HSPA13, HTR3A, HTR3B, IDH3A, IKBKB, IMPDH2, INCENP, INSR, ITGAL, ITGB1, ITIH1, ITIH3, ITIH4, ITPR3, KAT5, KCNA5, KCNC3, KCNH2, KCNH7, KCNJ15, KCNJ6, KCNK2, KCNK3, KCNQ1, KLK6, KRAS, LCK, LCT, LCTL, LIMK1, LPL, LTA, MAP2K1, MAP3K11, MAP3K19, MAP4, MAPK3, MARK4, MDH1, MDH2, MGST2, MMP2, MPG, MSLN, MST1R, MTAP, MUC16, MYH14, MYLK, NCF1, NDUFA9, NDUFB9, NDUFC1, NDUFS5, NEK4, NEU1, NFKB1, NISCH, NOS3, NR1H2, NR1H4, NRIP1, NRP1, NUAK2, OAZ2, OGFOD2, OXCT2, OXTR, P4HTM, PARP15, PARP3, PC, PCCB, PFKFB4, PFN2, PIK3C2B, PLD2, POLA2, POLB, POR, PPIF, PPP1CA, PPP2R5C, PRKAB1, PRKAR1A, PRKAR2A, PRKCD, PRKD1, PRMT1, PRODH, PRSS8, PSMB6, PSMB7, PSMB8, PSMB9, PTGDR2, PTGER3, PVR, QPRT, RAB8B, RANBP1, RELA, RHOA, RIOK1, RPL13A, RPL4, RPS18, RPS28, RXRB, S100P, SCARB1, SCO1, SCPEP1, SCYL1, SETD7, SFRP4, SIGLEC7, SLC16A6, SLC1A4, SLC22A7, SLC25A20, SLC29A2, SLC38A3, SLC5A2, SLC5A6, SQLE, SRSF1, SSTR2, TACR3, TAOK2, TK1, TKT, TLR9, TNF, TNNC1, TPM1, TRAPPC5, TRAPPC6A, TREM1, TRPV1, TRPV3, TTLL3, TUBA8, TUBB, UBC, UQCRC1, VARS1, VEGFA, VKORC1, YARS1

Column: media-2.xlsx-ST17_SNPnexus_near_genes-Unnamed_3
Genes (13): ALDH1A2, DENND1A, DOC2A, FADS1, FADS2, INO80E, LTBP3, MYRF, SCYL1, SLC39A8, TAOK2, TMEM219, TMEM258

Column: media-2.xlsx-ST18_SNPnexus_pathway-Unnamed_4
Genes (7): ALDH1A2, DENND1A, FADS1, INO80E, LTBP3, SLC39A8, TMEM219
